Paper: PMC5671953
Source: Rummagene, which extracts columns of genes from supplementary tables. Genes are given as human symbols even where the study used another organism, and not in the table's order.

Column: table_1.docx-0-Gene_Symbol
Caption: Click here for additional data file
Genes (5): CCL21, IL10, IL17A, IL4, IL6
